Paper: PMC11255230
Source: Rummagene, which extracts columns of genes from supplementary tables. Genes are given as human symbols even where the study used another organism, and not in the table's order.

Column: 41598_2024_67477_MOESM2_ESM.xls-S1-Unnamed_1
Genes (31): ELAVL1 LRPPRC ZC3H13 SND1 FTO YTHDF3 FMR1 ZCCHC4 RBMX YTHDF2 METTL14 ZNF217 HNRNPC YTHDC1 ALKBH5 VIRMA IGF2BP1 IGF2BP2 METTL5 RBM15 PRRC2A IGF2BP3 EIF3A YTHDC2 CBLL1 HNRNPA2B1 YTHDF1 WTAP METTL16 RBM15B METTL3

Column: 41598_2024_67477_MOESM2_ESM.xls-S2-Table_S2_Immune-related_genes
Genes (1375): CD8A TNFSF14 RBP4 NR1I3 NFATC1 CCN2 HSPA8 DEFB1 BMP10 AVPR1A DEFB121 TAPBPL MAP2K2 PPARA AMHR2 CCR3 TNFRSF4 FGFRL1 IFNW1 DEFB119 TAC1 NRAS IFNA6 ELN TAFA3 TNFRSF1B CCL7 PGLYRP3 NR5A1 PSMC3 IFI30 ADIPOR1 KIR2DL2 TMSB15B NR3C1 BPIFC TGFBR3 SLC10A2 BMP4 CCR6 PLXNB1 CACYBP OAS1 GDNF IL5RA CR2 PAK6 OXT IL36B GHRH ACKR4 BMP7 S1PR1 KITLG ICOS HLA-A ROBO3 CRIPTO NR6A1 MAPK8 NTF3 PAK2 FCGR3B IFNL2 CX3CR1 HCST CCL25 DEFB104A NFATC2 RSAD2 TGFA NPFF CTSS IFNK CMTM2 TNFRSF13B DEFB130B TNFSF10 PSME3 NMB PAK4 RETNLB CD28 FGF4 ULBP1 RAC2 RAET1L BPIFA3 BMP5 HLA-DPA1 IL1B GNAI1 SEMA3C TNFRSF14 EPO IL17B LCN12 PGRMC2 PSMC6 CXCR4 PLXND1 NOD2 NPR3 UTS2 PRKCB IL17RC AGTR2 HTN1 HNF4A TNFRSF17 BMP15 NR5A2 DEFB126 CD3E CSF2RB CARD11 STING1 NPY NRG4 STAT1 INS IL31RA VIM KIR2DS4 PTGDR2 IL12A MICB SCG2 ILK IL23R TAP2 IL21 PSMC4 ANGPT4 RARB SSTR5 RORC TLR3 APLNR EGFR DEFA1B CCL19 ADM2 NRP1 CMTM3 CD320 SLIT1 GSK3B KIR2DS1 TNFRSF6B TLR8 SDC1 CCN3 GALR2 LGR4 NRP2 PRL LYZ LYN PSMD6 RIGI IREB2 NR4A2 CCR1 KRAS GREM2 KNG1 POMC CALCR RBP5 PLSCR1 TNC SDC4 ESM1 AKT2 OPRM1 MYDGF DEFB103B BMPR1A IL9 CYBB MASP2 LCN2 DEFB131A PPBP FOS TNFRSF10A COLEC10 CBL GREM1 HCK CRH RELA CTSG UCN SHC2 CASP3 AGTR1 TANK IL6ST LCN1 CTF1 GRAP2 CCR5 LILRB3 QRFP SH2D1B NFYC IFNA5 RNASEL FAM3C SEMA4F DEFB115 PCSK1 PRLHR RLN3 IKBKE CRLF3 NOX1 IL20RB HLA-DRB5 IL20 TFRC GAL TNFRSF12A RXFP2 ANGPTL4 LCK NFAT5 PROK1 ERAP2 APOBEC3C SEMA4C ADIPOQ IL18 NDP CXCR5 CBLB CRIM1 CD48 TCF7L2 LIFR PLAAT4 NFATC3 PDGFC DEFB107B MANF IL13 RXRG PSMD7 IFNA17 KLKB1 NPR1 ITGB2 CCR4 EDNRB AGT CCL3 DCD PSMD5 TMSB10 BPHL RELB PAK5 ROBO2 NCR2 CCR9 SOS2 CDC42 RAC1 HSPA4 IL27RA SHC4 HLA-DRB1 GDF5 CLCF1 SOS1 FSHB C3AR1 GPHA2 CD209 KIR2DL3 NFYA LCN8 DEFB112 INHBA FGFR2 SEMA5B MDK PDGFRB GCG LCN6 S100P IKBKG NFKBIA CD3G FGFR3 NFKB1 GNLY IFNGR1 TNFSF8 CCL4L1 SPAG11A KIR2DS5 PGC AGER CCRL2 ENG IFNA4 SEMA7A APOBEC3A DEFB106A DUOX1 ORM1 HTR3C ADRB2 TSHR HMOX1 SEMA3F BPIFB6 CSRP1 EDN1 MTNR1A PTH2R SERPIND1 GPI CSF1 NFKBIZ CCL5 IGF2R SEMA3B FPR1 IL25 BACH2 IL4 BIRC5 RETN TNFRSF13C CDNF ACVR2A HLA-DQB1 PLAU FGF9 CSF3R TXK CXCR1 IL12B HDGFL3 TGFB2 IGF1R HLA-DQA2 LCN9 IRF1 FLT3LG SEPTIN7 IL36RN APOBEC3H ULBP3 TUBB3 ELANE RARG SH2D1A FGF7 CXCL5 VIPR1 IL3 HNF4G PDCD1 CXCL2 HBEGF SDC3 CGB8 BPIFB1 HGF MAPK1 FGF21 SOCS3 JAG1 TAFA5 GHSR ISG20L2 GRK2 KIR3DL3 PGR CSPG5 DEFA4 PTGDR LMBR1 BMPR1B PTAFR PTGDS IL31 HDGF GRP MMP9 CCL18 NPPA FASLG ICAM1 SAA2 IFNL3 SECTM1 CXCR3 GNRHR TNFSF11 MIF PIK3R2 BPIFB3 DEFB110 DEFB4B MAP3K14 IL11RA APOBEC3G CTSL HTR3A PRTN3 IL17D PTH2 DEFB106B MUC4 LGMN INS-IGF2 APOD HTN3 CCL3L3 CD19 CCR10 APLN ARTN TNFRSF21 LCNL1 LOC102724971 TNFRSF10D LTBP4 SEMA3G BST2 SEMA6C NFKBIE ACKR2 CCL22 CD81 LTB SRC DEFB4A SCGB3A1 GDF1 KLRC4 DEFA3 PRKCG FAM3B IL17RB INPP5D NTF4 BMPR2 CSH2 CMTM5 S100A7A PDGFB TYROBP CKLF VCAM1 PRDX2 PSMD1 CCR8 SEMA3E RBP7 IFNL1 IL36A GH1 ESRRB AMBN MC4R S100A2 TSLP PSMB8 PTN DEFB125 MAPK14 IFNA7 HLA-B OSGIN1 CSF3 DES MAP3K8 IFNA1 MR1 SSTR2 IL1A FABP2 ESRRA CD40LG BPIFB2 NR1I2 PTGER3 LHCGR IL2RB FGFR4 ABCC4 CCL16 UCN2 DEFB104B DLL4 KIR3DL1 CGB1 OSMR SFTPA1 ACTG1 FGF23 ISG20 MCHR1 CSHL1 VTN CCL27 IL15RA COLEC12 ACKR1 C5 PSMC2 KL ZYX NCK1 PDGFD FLT3 GIPR PTH1R AVP CSH1 UCN3 PGLYRP4 MAVS IFNA13 CD40 CMTM4 KIR2DL1 IKBKB SHC1 AHNAK HRAS KLRK1 CD86 CXCL13 IL2RG TNFSF15 FAS TNFSF13 ANGPTL6 GPR17 ACVR1C CMKLR1 S100A3 PRF1 ULBP2 PROC RFXANK PTX3 CXCL14 CMTM8 PPP3R2 INHBC PF4 FABP12 GDF6 IGH CYSLTR2 PLXNA1 TLR4 FGF8 BMP3 GPR32 FGF11 TIE1 NLRX1 ELAVL1 HSPA6 FPR2 GPR33 MICA CSF2RA PTGER2 PPP3CB LOC102723407 CTLA4 MC1R CCL8 LIMS1 FGF18 AMELX PROK2 PDGFA IL13RA2 TBK1 TKFC BLNK NR2F2 C3 IFNG HLA-DRB3 TYMP IRF7 NR2E3 TFR2 CALR KLRD1 CTSE IL10RB ERAP1 TNFRSF8 HLA-DRB4 MC2R EIF2AK2 AREG HTR3B DEFA5 PROCR SEMA3D EED MUC5AC SOCS1 EGF LMBR1L IFNE AZGP1 MX2 RAET1E OPRD1 CMTM1 GDF15 BID CCL26 STC1 IL26 TMSB15A S100G PSMD4 MLN NDRG1 PRDX1 OBP2A PDF HDAC1 ADA2 OGFR SPAG11B STAB2 DEFB124 TAFA1 GPER1 BTC IL22RA2 CREB1 RBP2 IL17F DEFB131B PTPRC IL17RA CD14 OASL ANGPTL2 BECN1 APOBEC3F HLA-G HTR3D SOD1 HSP90AB1 LTBP2 FIGNL2 LGR5 IL18RAP CRP CD72 MC3R RABEP1 DEFA6 FSHR IRF9 FGF1 HSP90AA1 PLCG2 CD1E HLA-DQA1 FGF20 CD74 CCL14 ANOS1 TNFRSF11A CGB2 SLIT2 A2M GRN GDF3 ZC3HAV1L NR2F6 NR4A1 GALR3 NR3C2 SEM1 OPRL1 PSMD13 DEFB108B CLEC4M GHR IL17RD IL38 MBL2 IL32 GAST CHP1 DDX17 ISG15 NR4A3 PF4V1 PLXNA2 PSME1 BMP1 IFNA10 PSME2 CHIT1 PPIA VGF CD70 ARAF TNFRSF11B SBDS PPY CST4 SYTL1 SCTR IL1R2 AR TNFRSF18 PGLYRP1 SEMG1 NCOR2 FGF16 MET INHBB CMA1 NCK2 S100A5 IL6R AIMP1 ZC3HAV1 TCHHL1 NR2E1 LTA VDR TGFB1 ITGAL C8G SLC40A1 GH2 TNFRSF25 BPIFA1 CDH1 ANGPTL7 PIK3R5 LTBR IGK ESRRG IL12RB2 DEFA1 WFDC2 KIR3DL2 SEMA4A PTGFR ADM XCL2 IL7R RAF1 LEP TNFSF4 LAT RASGRP1 CD79B FURIN IL27 TNFSF9 GDF9 PDIA2 TLR1 ANGPTL3 LTB4R2 IFNA2 OXTR SCT PSMD3 NR1H3 CD1D REG1A KDR IL33R NR0B2 ORM2 OGN PTHLH HLA-C DEFB130A DEFB105B NR2F1 IFNB1 CHGA CCR7 TLR7 CD8B ANXA6 JAG2 RNASE7 DEFB107A CXCR6 TPM2 CYLD CCL2 PLTP EDN2 DEFB135 GDF7 IFNLR1 ECPAS MASP1 TNFRSF9 GFAP LCN10 FAM3D KIR2DS3 MSTN TMSB4X CD4 ADAR CALCB IL2 PRKCA CALCA WFIKKN1 HSPA1B PIK3CD PIK3CA FLT1 HLA-F TNFRSF10B PRLH HAMP TMPRSS6 HSPA1A DEFB132 CDK4 DEFB118 PPP3CC RHOA SEMA4D IL7 SLURP1 IFNAR1 TRIM5 PLXNB3 DKK1 SEMG2 CCL1 IL1RN UBR1 GLP2R GHRL IFNAR2 DEFB103A IRF3 AQP9 ICAM2 MAPT AMH CCL20 MTNR1B VEGFC IL1RAP CGA NOD1 PENK CXCL8 FABP6 SLC22A17 TACR1 STAT3 NFATC4 VAV3 RXFP3 NCR3 VEGFA ESR1 GLP1R HSPA1L APOH RNASE3 TNFRSF19 RXFP1 GRB2 LRSAM1 LALBA BCL3 CD1B KLRC2 NR2C1 LACRT ECD UMODL1 HLA-DMA PSMD14 AKT1 ACVRL1 TAFA4 OSM PIK3CB CAT CLEC11A FGF2 CTSB MX1 RFX5 PGLYRP2 RABEP2 RASGRP3 DEFB129 CRLF2 NODAL PTGER1 PPARG BPIFB4 TSHB BDNF CRLF1 EDN3 FGF6 CXCR2 FCGR2B VEGFB GALP SERPINA3 BMP2 PGF PDGFRA IL22 SEMA4B TEC CCL4L2 IL18R1 AP3B1 OLR1 NFKBIB GDF10 PRKCQ RORB CD1A GCGR CXCL12 PPARD INSL5 TRIM22 XCL1 PMCH TINAGL1 SAA1 TNF IL36G NUDT6 LTF PLCG1 SDC2 IAPP S100A7 AVPR1B SLPI CANX IFNA21 DEFB105A IL13RA1 DEFB113 RBP1 IL17C NOS2 NR1H4 SEMA4G TXLNA DEFB114 ACVR1B CNTF PPP4C PTPN11 S1PR2 BMP8B IL16 NGFR NMBR IDO1 WNT5A CCL11 TG ACO1 S100A10 OSTN NR1H2 SEMA6D KIR2DL4 FABP9 EPOR IGF1 S100A6 MARCO NEDD4 TRHR CD79A IL34 FGF19 PIK3R1 CCL15 BCL10 TK2 SFTPD VIP DCK GNRH1 UTS2B CSF2 TGFBR2 NRG3 PPP3R1 OPRK1 PIK3R3 CHP2 CXCL10 MCHR2 C5AR2 GDF11 LEAP2 LTBP3 DMBT1 LTBP1 HTR3E TOR2A ADCYAP1R1 CRHR1 IGL VAV1 JUND CETP PLXNA4 NR0B1 C5AR1 HSPA2 PDK1 CD3D SST S100A8 IL17A PIK3CG IL1R1 GBP2 AZU1 CXCL17 CD1C IL21R KLRC1 GPHB5 LPA PCSK2 IFITM1 FGF10 BRD8 GKN1 TNFRSF10C PSMC5 FGF3 LCN15 DEFB128 CCL17 BTK IRF5 ADRB1 ENDOU VAV2 SFTPA2 TRPC4AP FGF22 CYSLTR1 PSMD11 HJV HLA-DPB1 UBXN1 TNFSF18 TRAF3 CRIPTO3 THPO IFNA16 CX3CL1 LECT2 PLAUR IL2RA AVPR2 IL37 NFYB CCL21 TMSB4Y AEN CSK FGR INSL3 ARG2 PTH CXCL1 LCP2 CSF1R MAPK3 KIR2DL5A INSR RARA NOX4 PI3 FLT4 FABP3 NOS1 IL36R INHBE IL11 FCGR3A VIPR2 SEMA5A MIA TRH PML JAK2 FGA LRP1 GHRHR NR1D1 SHC3 ALB SSTR1 DEFB134 CD244 HFE GNRH2 INSL4 RNASE2 TLR2 NRTN SP1 GMFB MAP2K1 PDYN S100A16 IGF2 PYY IL10RA APOM SLC29A3 PLA2G2A PPP3CA S100A14 DAXX CCL4 TGFB3 DEFB136 HRG INSL6 ZAP70 CAMP PSPN IL4R IFNGR2 CALCRL CBLC GIP LEFTY2 PDIA3 FGF12 GMFG PTK2 JAK1 ADIPOR2 LGR6 CGB7 EBI3 FGF14 NOX3 CNTFR GUCA2A ARRB1 IFNA14 DEFB116 PDGFRL TNFSF13B TPT1 CMTM7 RFXAP VEGFD RAC3 STC2 IL15 XCR1 EPPIN IL23A ITGAV TEK HLA-DRA IFNA8 CCL24 NOX5 IL10 TNFAIP3 CCK FCGRT EREG PAK1 PLXNA3 CRABP2 TGFBR1 HLA-E PSMD10 NPPB FCER1G S100A11 EDNRA LANCL1 FABP5 PRLR LTB4R CCL28 ANGPTL5 MSR1 LIF IL24 IFIH1 PAK3 IL12RB1 GDF2 TNFSF12 FYN SPP1 DUOX2 THRA S100Z IL9R PLXNC1 PI15 PAEP PSMD2 NGF IL20RA SH3BP2 ANGPTL1 DEFB123 IL3RA FGF17 CELA1 RXRB TYK2 TAFA2 TNFRSF1A INHA CCL23 S100A9 FGF13 FGF5 S100B PSMC1 CORT PTPN6 NENF HSPA5 NRG1 IL17RE F2RL1 PTGER4 THBS1 ACVR2B KCNH2 CXCL16 OBP2B REG3G ESR2 RLN1 HMGB1 SYK RORA CGB3 CCL3L1 TAPBP CRABP1 IL6 CMTM6 HLA-DOB IL5 PTGS2 ITK PSMD8 BMP6 JUN LHB NTS MPO CD22 CER1 B2M UNC93B1 SEMA6A CHGB BPI ROBO1 DEFB127 NCR1 MPL HLA-DMB HTR1A GZMB LEFTY1 SKIC2 BRAF KLRC3 MMP12 FGFR1 CLDN4 BPIFA2 FABP4 SORT1 FCN2 EPGN DHX58 CCL13 PLXNB2 CD247 MLNR F2R SEMA3A FABP7 BMP8A THRB NPPC ACTA1 PTK2B RLN2 IL33 ACKR3 CIITA SEMA6B CRHR2 R3HDML S100A13 NEO1 ANGPT1 LBP CXCL9 IL22RA1 PNOC CXCL6 CXCL11 LEPR NR2C2 CHUK ADRM1 CGB5 TRIM27 MALT1 SLC11A1 RAET1G S100A12 IL19 HLA-DOA TAP1 S100A1 AGRP CCN1 PMP2 NRG2 RXRA NR1D2 AKT3 NAMPT SPINK5 CXCL3

Column: 41598_2024_67477_MOESM2_ESM.xls-S5-Unnamed_3
Genes (31): HNRNPC IGFBP1 WTAP VIRMA ALKBH5 RBM15B IGFBP3 ZNF217 ZCCHC4 YTHDC1 IGFBP2 YTHDF1 METTL3 YTHDF3 RBMX ELAVL1 ZC3H13 YTHDC2 METTL14 PRRC2A HNRNPA2B1 RBM15 FMR1 METTL5 METTL16 SND1 CBLL1 FTO EIF3A LRPPRC YTHDF2

Column: 41598_2024_67477_MOESM2_ESM.xls-S9-Unnamed_1
Genes (321): PAK3 EDN3 LTBP1 HSPA2 SEMA6D FLT3 FABP6 CRABP1 IL22RA2 GDF5 CCK TGFA CGA HLA-G BIRC5 PTH2R RARA MMP12 KLRD1 ANGPT1 GIPR S100A7 CCL8 MAPT SOCS1 IL6 AR FPR2 S100A10 SEMA3C LTA AZU1 IFNAR2 LCN2 GHR TMSB15A SLPI CRLF1 NCK2 EDN1 WFIKKN1 SEMA5A CXCL3 LBP CCR1 FGF10 LYZ PPARA IL2RA S100A8 PDCD1 CTSS FGF9 PI3 IL32 SHC2 CCL2 BMP4 S100A9 LGR6 CCL4 VGF S100A7A ABCC4 S100A3 SPP1 S100A1 IL15RA IL12RB1 TNFRSF13C TACR1 SAA2 ESRRG CXCR6 CD8B EPOR PDK1 ORM2 CXCL14 ESR1 THRB HLA-DOB LALBA IL18RAP INHBA F2R VIPR1 APOD IGF2 CRHR1 ORM1 SEMA3F PRKCQ TGFB3 IL34 CST4 FABP4 MMP9 NRTN TMPRSS6 PLCG2 PLTP THPO AREG SSTR1 IL23A PGLYRP4 PI15 NFATC4 IL27RA SEMA3E OSM OASL CD22 CD70 MET FABP7 GREM1 APOBEC3A CXCL10 GRP DEFB132 ULBP2 SEMA3G PLAUR BMP6 CXCL1 PTX3 EGF CD79A TNFRSF8 IL1B BPI NR2E3 NR1I2 KIR2DL4 PTGER3 PNOC FCN2 SEMA5B AHNAK GAL CXCL9 SEMA7A PRKCA IL1R2 FAM3D TAP2 GDF15 FAM3B GNLY AZGP1 EREG WFDC2 SLC11A1 GNRH1 SHC4 PGLYRP3 ICAM1 RABEP1 CCL13 CR2 CX3CL1 PRTN3 NPR3 IL1A UMODL1 AVPR2 LEFTY2 BMP7 FGF14 LYN VIPR2 GHRH CXCL11 IL22RA1 AGTR1 S100B SSTR2 MUC4 PLAU EDNRA NDRG1 MIA NR2F1 TAP1 IL1RAP FGFR3 TRH CD209 FGF21 MX2 PRF1 GNAI1 VCAM1 IL20 TNFRSF9 RARB TNFRSF21 CXCL5 IL36R TLR1 SYTL1 TLR2 MARCO CCL14 LCK CTSG PROK2 LIF S100A6 DEFB1 TNFSF9 PRLR OPRK1 TMSB15B RAET1G RAET1L CMA1 CCL5 DUOX2 TNFRSF25 SFTPA2 ULBP1 CXCL2 CXCL13 PGR IL21R KITLG SEMA3B SPINK5 SAA1 LTB NR4A2 S100A2 RBP1 IL20RB CD79B PDIA2 TUBB3 LGR5 TNFRSF11A PGLYRP2 OGN VAV3 PLSCR1 TNFRSF17 RORC CMTM7 NOX4 PLXNC1 EGFR LILRB3 PTGFR SHC3 ADIPOQ IL7 DUOX1 GDF9 PYY FABP5 HTR3A NRG2 SLC22A17 IL6ST OBP2B GLP1R CALCB S100P CCL7 RLN2 SLURP1 IL12RB2 SLC40A1 IL2RG ULBP3 RSAD2 BMP2 POMC IL20RA DES TNFSF13B TAC1 CD1A ALB ICOS CXCL16 NMB ROBO2 IGF1R CX3CR1 EPO CXCL6 CMTM5 IL12A ADM GZMB CCL18 PDGFD IDO1 BMP5 IL18R1 NR2E1 SERPINA3 CD19 DKK1 CTLA4 HLA-F AQP9 IGF1 ANGPTL4 LCN12 FGF11 GREM2 PTGS2 BMPR1B TNF TINAGL1 STC2 CCL20 IFNG

Column: 41598_2024_67477_MOESM2_ESM.xls-S10-Unnamed_1
Genes (62): VGF CD79A CCL5 SEMA3G CD1A IL27RA GZMB PGLYRP2 PTGER3 PRKCQ RLN2 FLT3 CXCL1 CXCL16 SEMA3B VAV3 SERPINA3 ULBP1 IL2RG S100B CXCL3 TNFRSF17 FABP7 SAA2 FABP6 HLA-F CXCL2 MIA PRF1 IFNG GDF5 NPR3 LGR6 APOD CD19 RBP1 LCK NDRG1 ULBP2 CXCL9 HSPA2 CXCR6 LTB TNFRSF8 TAP1 CD79B IL22RA1 HLA-DOB IL18RAP TACR1 AZU1 CXCL6 ESRRG CXCL14 SAA1 CXCL13 STC2 CD8B PDCD1 SOCS1 PTGS2 SYTL1

Column: 41598_2024_67477_MOESM2_ESM.xls-S11-Table_S11_Select_genes_to_establish_risk_score_and_correlation_coefficient
Genes (7): ULBP2 RBP1 CXCL1 STC2 FLT3 TAP1 HSPA2

Column: 41598_2024_67477_MOESM2_ESM.xls-S14-Table_S14_The_mRNA_expression_of_7_prognosis_related_genes_in_TCGA_database
Genes (8): FLT3 HSPA2 STC2 TAP1 CXCL1 ID1 RBP1 ULBP2
